Paper: PMC10679863
Gene lists read by software from the paper's tables and supplementary files (Rummagene). Names were converted to human gene symbols, whatever the organism studied; row order is not kept.

Column: mmc6.xlsx-Sheet1-Unnamed_10
Caption: Supplementary Table S5
Genes (614): ABCA3, ABCC10, ABHD17C, ABLIM2, ACKR3, ACOT11, ACR, ADAM28, ADAMTS17, ADORA2B, ADTRP, AFF1, AGPAT3, AGXT, AIRE, AKAP8, AKIRIN2, ALDH2, ALPP, AMER3, AMZ1, ANAPC2, ANK3, ANKRD13B, ANKRD29, ANKRD33B, ANO1, ANXA2, AOPEP, ARF3, ARHGAP23, ARHGEF28, ARID2, ARID3B, ARK2C, ARNT2, ARPC2, ASCL2, ATL2, ATN1, ATP1B1, ATP1B3, ATP2C1, ATP5MC1, ATP6V1C2, ATXN1, AUTS2, B4GALNT2, BAIAP2, BAZ1A, BAZ2B, BBS9, BCL2, BCL2A1, BCOR, BDH1, BICD2, BIN1, BMP7, BNIP5, BRD3, BRMS1, C11orf91, C14orf93, C2CD2, C6orf141, CALML3, CALML5, CAMKK1, CAMKK2, CAPN2, CASZ1, CBX3, CBX8, CCDC12, CCDC85C, CCL2, CCL20, CCND2, CD200, CD300A, CD47, CDC42EP2, CDC42EP3, CDH1, CDK3, CDKAL1, CEBPA, CEBPD, CEP170B, CHADL, CHD3, CHRNA1, CHST14, CITED2, CITED4, CKAP4, CKB, CLASRP, CLDN1, CLDN14, CLDN4, CLEC16A, CLTB, CNIH1, CNOT12, CNTRL, COL19A1, COL27A1, COL4A1, COL5A1, COMP, COMTD1, COPS8, COQ8B, COX7A1, CPA1, CRYAA, CSRP1, CSTA, CTNNBIP1, CX3CL1, CYP11A1, CYP17A1, CYP19A1, CYP27A1, CYP27C1, DAB2IP, DAGLB, DAPL1, DARS1, DCPS, DCTD, DEGS1, DENND4A, DEPP1, DIPK2A, DLGAP4, DLX2, DNAH17, DNAJB6, DNM3, DOC2B, DSC3, DSG1, DSG2, DSP, DST, DTX2, DUSP4, DYRK1A, EARS2, EDAR, EDARADD, EFNA1, EFNB1, EFS, EGR1, EGR3, EHF, ELOVL6, EMD, EMP2, EPHB3, EPHB4, ERAP1, ERF, ERLN, ERO1B, ESRRB, ETS2, ETV3, EXOSC7, FAABTP, FANCE, FASN, FAT1, FAT2, FBLN1, FBXW10, FDCSP, FGF3, FGFR3, FHOD3, FJX1, FLNB, FLRT1, FLYWCH1, FNDC3B, FOS, FOXA1, FOXC1, FOXE1, FOXK1, FOXK2, FOXN1, FOXO3, FOXP1, FOXQ1, FOXS1, FXYD2, FZD7, GABRP, GARIN4, GDF11, GFPT2, GJB3, GLOD4, GMPR, GNAT1, GORAB, GPBP1, GPR137, GPR87, GPRC5B, GRHL2, GSAP, GSN, GSTP1, H3C14, HDAC1, HDAC5, HDGF, HEG1, HES1, HEXB, HEXIM1, HIVEP1, HMG20A, HNRNPAB, HOMEZ, HOXB13, HOXC4, HR, HS6ST1, HSPA1B, HSPA4L, HSPA9, ICAM1, ID2, IFIH1, IGF1R, IGFBP2, IGLL1, IKBKB, IL17REL, IL1R2, ING1, INPP1, INTS1, IQCJ-SCHIP1, ITGA2, ITGA6, ITGAM, ITGAV, ITGB4, ITGB6, ITGB8, ITLN2, ITM2B, JAG1, JAG2, JARID2, JOSD2, JUP, KCNC4, KCNMA1, KCNN3, KCTD1, KIAA1217, KIAA1614, KIF19, KIF25, KLF11, KLF12, KLF13, KLF3, KLF5, KLF7, KLHL29, KLHL5, KLLN, KLRK1, KMT5A, KREMEN1, KRT13, KRT16, KRT5, KRT74, KRT8, KRT80, KSR1, LAD1, LAMA3, LCN12, LDLR, LGALS3BP, LGR6, LHFPL7, LIMA1, LIMS1, LMO4, LPAR6, LRFN4, LRIG3, LTBP2, LTO1, LY75-CD302, LY86, LY9, LYNX1, LYRM9, LZTS2, MACROH2A1, MAD1L1, MAEA, MAF, MAGEF1, MAMDC4, MAP1LC3B2, MAP3K13, MAPK8IP3, MAPKBP1, MARCKS, MARCO, MAST4, MCF2L, MECOM, MED13L, MEGF6, MEOX1, MICALL1, MINK1, MISP3, MLXIP, MMP24OS, MMP28, MPG, MPHOSPH9, MRC2, MRPL33, MRPS18B, MSI2, MTMR10, MTUS1, MUC2, MVB12B, MXRA7, MYB, MYBPC1, MYC, MYEOV, MYL5, MYO15A, MYOF, MYOG, NAA20, NAT10, NAV2, NCK1, NCOA7, NDE1, NDST1, NECTIN1, NEDD9, NFE2L1, NFIA, NFIC, NHSL3, NINJ1, NPIPA3, NPTX1, NPVF, NSMCE2, NSUN2, NTN1, NTN3, NTRK2, NUAK1, NUB1, NXPH3, OGFRL1, OLFM1, OLFML1, OPTC, OR2V1, OVOL1, PAK4, PALLD, PAPSS2, PAQR4, PARP12, PAX9, PCBD1, PCDH1, PCID2, PCMTD1, PCNX3, PDE6A, PDLIM1, PDLIM4, PEF1, PER2, PERP, PEX10, PGLYRP4, PHF21B, PHLDA1, PIDD1, PIK3R1, PIKFYVE, PITPNM3, PKDCC, PKM, PKNOX1, PKP1, PLA2G4E, PLD1, PLEKHG3, PLEKHG5, PLXNA1, PMAIP1, PML, PNRC1, POFUT1, POU2AF3, PPARGC1B, PPL, PPP1R14C, PRDM1, PREP, PRLR, PRMT2IP, PRMT8, PRODH, PROM2, PRPF18, PRPH, PRPSAP1, PRR12, PRR5L, PRRX1, PSMG1, PTPN14, PTPRF, PTPRS, PYGB, RAB10, RAB26, RAB40C, RAI14, RANBP3L, RAP2B, RAPGEFL1, RASGEF1B, RASSF10, RASSF6, RBBP8, RCC2, RFC2, RGPD3, RHOB, RHOV, RIPK4, RIPOR3, RNF145, RNF187, RNF19A, RNF43, RNGTT, RPUSD4, RREB1, RSPH14, RTN4RL1, RUFY3, RUFY4, RUNX1, RUNX2, S100A10, S100A16, S100A2, S100A6, SAP30BP, SCGB1A1, SCUBE3, SDC1, SDC4, SEC24D, SEMA4B, SERP1, SERP2, SERPINE1, SERTAD2, SFRP1, SFXN1, SGK1, SGPP2, SH2B2, SH3BP4, SH3RF2, SH3TC2, SHB, SIM1, SIN3A, SINHCAF, SLC25A25, SLC2A1, SLC30A1, SLC45A4, SLC60A1, SLC9A8, SLCO2B1, SLCO3A1, SMAD5, SMARCA2, SMARCA4, SNAP47, SNX13, SOD2, SOX2, SOX4, SOX8, SOX9, SP2, SPIDR, SPINT2, SRC, SRP9, SRRM3, SSBP3, SSPN, SSTR2, ST6GALNAC2, ST7L, STARD13, STAT4, STEAP3, STIM2, STRA6, SUSD4, SUZ12, SV2B, SYK, SYNM, SYNPO, SYNPO2, TACR2, TANC1, TBC1D1, TBC1D9B, TBL1XR1, TCP11, TENM2, TENT5D, TFF3, TGFA, TGOLN2, THADA, TINAGL1, TLCD1, TLE1, TM4SF1, TMEM178B, TNFRSF11B, TNFSF18, TOP1, TOP3B, TRAPPC11, TRAPPC9, TRIB1, TRIM16, TRIM29, TSPAN17, TUBB, TUBG2, TVP23B, UBAC1, UBE2D3, UBE2G1, UBE2H, UNC5B, USP31, UXS1, VEGFA, VEZT, VGLL4, VPS53, VRK2, VSTM2L, WARS1, WDR1, WDR81, WDR91, WEE1, WNK2, XPO1, YBX3, YWHAZ, ZBTB18, ZBTB2, ZBTB7C, ZC3H15, ZDHHC1, ZFAND5, ZFP64, ZHX2, ZIC2, ZMIZ2, ZNF267, ZNF367, ZNF524, ZNF532, ZNF648, ZNF703
